Paper: PMC4681408
Gene lists read by software from the paper's tables and supplementary files (Rummagene). Names were converted to human gene symbols, whatever the organism studied; row order is not kept.

Column: v1.xml-Table_1-Ligand
Genes (5): IL6, IL10, IL2, CSF2, IRF6
